Paper: PMC4286187
Source: Rummagene, which extracts columns of genes from supplementary tables. Genes are given as human symbols even where the study used another organism, and not in the table's order.

Column: pr500765x_si_001.xlsx-Sheet1-Supp_Table_1_Complete_proteome_of_the_WT_strain_LCV
Caption: pr500765x_si_001.xlsx
Genes (1172): AAK1 AARS1 ABCE1 ABCF1 ABHD12 ABHD14B ABL2 ABR ABRA ACAD9 ACAP2 ACAT1 ACAT2 ACLY ACO2 ACOT7 ACSL3 ACSL4 ACTA2 ACTB ACTBL2 ACTN1 ACTN4 ACTR1A ACTR2 ACTR3 ADCY3 ADD1 ADGRE2 ADH5 ADK ADRM1 ADSS2 AGFG1 AHCY AHCYL1 AHNAK AHNAK2 AHSA1 AIFM1 AIMP1 AK2 AKAP13 AKR1A1 ALDH9A1 ALDOA ALDOC ANKHD1 ANKRD28 ANKS1A ANO6 ANPEP ANXA1 ANXA11 ANXA2 ANXA4 ANXA5 ANXA6 ANXA7 AP1B1 AP2A1 AP2B1 AP3B1 APEH APMAP APOBR ARAP1 ARCN1 ARF1 ARF4 ARF6 ARFGAP1 ARFGAP2 ARFIP1 ARHGAP1 ARHGAP17 ARHGAP18 ARHGAP25 ARHGAP45 ARHGDIA ARHGDIB ARHGEF1 ARHGEF2 ARHGEF7 ARIH1 ARL6IP5 ARPC1B ARPC2 ARPC3 ARPC4 ARPC5 ARPC5L ARRB1 ARRB2 ARSA ASAH1 ASAP1 ASS1 ATG3 ATIC ATP12A ATP1A1 ATP1B3 ATP2A2 ATP2B1 ATP2B4 ATP5F1A ATP5F1B ATP5F1D ATP5MC1 ATP5PB ATP5PD ATP5PO ATP6AP1 ATP6V1A ATP6V1B2 ATP6V1C1 ATP6V1G1 ATP6V1H BACH1 BAG6 BASP1 BID BIRC6 BLVRA BLVRB BOLA2 BSG BTF3 BTK BZW2 C1QBP C2CD5 CAB39 CACYBP CAD CALM1 CALR CALU CAND1 CANX CAP1 CAPG CAPN1 CAPN2 CAPNS1 CAPRIN1 CAPZA1 CAPZA2 CAPZB CARD6 CARM1 CARS1 CAST CAT CBR1 CCAR1 CCDC47 CCDC6 CCDC9 CCNB1 CCT2 CCT3 CCT4 CCT5 CCT6A CCT6B CCT7 CCT8 CD14 CD163 CD276 CD300A CD36 CD44 CD48 CD99 CDC37 CDC42 CDV3 CEP170 CERT1 CES1 CFL1 CKAP4 CLASP1 CLASP2 CLDND1 CLEC5A CLIC1 CLIC4 CLINT1 CLIP1 CLNS1A CLPP CLPTM1 CLTC CMPK1 CNDP2 CNN2 CNNM4 CNPY2 CNPY3 COL2A1 COL4A1 COLGALT1 COPA COPB1 COPB2 COPG1 COPS2 COPS4 CORO1A CORO1B CORO1C CORO7 COX5A CPPED1 CRMP1 CSDE1 CSK CSNK2A1 CSRP1 CST7 CSTB CTH CTPS1 CTSA CTSG CUTA CYB5B CYBA CYBB CYFIP1 CYRIB DAD1 DARS1 DBI DBNL DCPH1 DCTN1 DCTN2 DDOST DDX17 DDX3X DEF6 DFFA DHRS7B DIAPH1 DLD DLG1 DMXL2 DNAJA2 DNAJB1 DNM2 DNPH1 DOCK10 DOCK2 DOCK5 DOCK8 DOP1B DPP3 DPYD DPYSL2 DPYSL3 DRG1 DUSP3 DUT DYNC1H1 DYNC1I2 DYNC1LI1 DYSF ECH1 ECHDC1 ECI1 ECPAS EDRF1 EEF1A1 EEF1B2 EEF1D EEF1G EEF2 EEF2K EFHD1 EFHD2 EHD1 EHD4 EIF2S1 EIF2S2 EIF2S3 EIF2S3B EIF3A EIF3B EIF3C EIF3D EIF3F EIF3G EIF3H EIF3J EIF3K EIF3L EIF3M EIF4A1 EIF4B EIF4G1 EIF5 EIF5A EIF5B EIF6 ELOC EMC1 EML3 EML4 ENDOV ENG ENO1 EPB41 EPB41L3 EPN1 EPRS1 EPS15 ERAP1 ERBIN ERLIN1 ERMP1 ERO1A ESD ESS2 ESYT1 ESYT2 ETFA ETHE1 EVI2B EVL EZR FABP5 FAF1 FAH FAM120A FAM162A FAM169A FAM217B FAP FARSA FASN FBN2 FBXL19 FCAR FCER1G FCGR2A FDFT1 FDPS FERMT3 FGR FH FHL3 FHOD1 FKBP1A FKBP3 FKBP4 FKBP5 FLII FLNA FLNB FMNL1 FNDC3A FNTA FTL FUBP1 G3BP1 G3BP2 G6PD GAK GALK1 GALNT2 GANAB GAPDH GART GBA1 GBE1 GBF1 GCLM GCN1 GDI1 GDI2 GEMIN5 GET3 GET4 GFPT1 GGCT GGT1 GIGYF2 GLIPR2 GLO1 GLOD4 GLRX GMFG GMIP GNAI1 GNAI2 GNAI3 GNB1 GNG12 GNG5 GNL1 GNS GOLGA3 GPI GRHPR GRIPAP1 GRWD1 GSK3A GSN GSPT1 GSTK1 GSTO1 GSTP1 GYG1 GYS1 H1-1 H4C1 HACD3 HADHA HADHB HARS1 HBS1L HCK HCLS1 HEBP2 HERC1 HEXB HK2 HK3 HLA-A HLA-B HLA-C HLA-G HM13 HMGCS1 HNRNPA1L2 HNRNPA2B1 HNRNPAB HNRNPD HNRNPH1 HNRNPH2 HNRNPK HNRNPU HS1BP3 HSD17B10 HSD17B4 HSP90AA1 HSP90AB1 HSP90B1 HSPA1A HSPA1L HSPA2 HSPA4 HSPA5 HSPA6 HSPA8 HSPA9 HSPB1 HSPBP1 HSPD1 HSPE1 HSPH1 HTT HUWE1 HYOU1 HYPK IARS1 ICAM1 ICAM3 IDE IDH1 IDH2 IGF2BP3 IGF2R IL16 IL1B ILF2 ILK IMMT IMPDH1 IMPDH2 INPP5D INPPL1 IPO5 IPO7 IPO9 IQGAP1 IQGAP2 IRAK1 IRF2BPL IRF7 IRGQ IST1 ISYNA1 ITGA3 ITGA4 ITGA5 ITGA6 ITGAL ITGAM ITGAV ITGAX ITGB1 ITGB2 ITGB5 ITPA ITPKA KANK1 KARS1 KBTBD11 KCNAB1 KCNAB2 KDM3B KHSRP KIF1B KIF5A KIF5B KLC1 KPNA3 KPNB1 KYNU LAIR1 LAMP1 LAP3 LARS1 LASP1 LAT LAT2 LBR LCP1 LCP2 LDHA LDHB LGALS1 LGALS3 LGALS9B LILRB1 LIMS1 LMAN1 LMAN2 LMNA LONP1 LPP LPXN LRCH4 LRRC47 LRRFIP1 LSP1 LTV1 LUZP1 LYN MACF1 MAGED2 MAN2B1 MAP1S MAP2K1 MAP2K2 MAP4 MAP4K4 MAP7D1 MAPK14 MAPRE1 MARCKS MARCKSL1 MBP MCEMP1 MDH1 MDH2 ME2 MEA1 MEGF11 MERTK MESD MLEC MMP14 MMP9 MOGS MORN1 MPI MPST MSN MTAP MTDH MTHFD1 MTPN MVP MYDGF MYH10 MYH11 MYH9 MYL12A MYL6 MYL6B MYO15A MYO18A MYO1E MYO1F MYO1G MYO3A MYO5A NAA10 NACA NACA2 NADK NAGK NAMPT NAP1L1 NAP1L4 NAPRT NARS1 NAV3 NAXE NCAPG NCEH1 NCF2 NCF4 NCKAP1 NCSTN NDRG1 NDRG3 NECAP2 NEDD4 NEK9 NGLY1 NHERF1 NIBAN1 NIBAN2 NLN NME2 NMT1 NOB1 NOMO1 NOTCH2 NPC1 NPEPPS NPM1 NPTN NRBP1 NRDC NRP1 NRXN2 NSF NSFL1C NT5C2 NUBP2 NUCLEOLIN NUDC NUDT5 NUFIP2 NUP54 OGFR OLA1 OPLAH OR51V1 OSBPL8 OSTF1 OXNAD1 OXSR1 P4HA1 P4HB PA2G4 PABPC1 PACSIN2 PAFAH1B1 PAG1 PAICS PAK2 PALM2AKAP2 PARK7 PARP1 PARVG PBDC1 PC PCBP1 PCBP2 PCK2 PCM1 PCMT1 PCNA PCNP PCYOX1L PDAP1 PDCD10 PDCD5 PDCD6IP PDIA3 PDIA4 PDIA6 PDK1 PDLIM2 PEBP1 PECAM1 PEPD PEX19 PFAS PFDN2 PFDN4 PFDN5 PFDN6 PFKL PFKP PFN1 PGAM1 PGD PGK1 PGLS PGM1 PHB1 PHB2 PHGDH PI4KA PICALM PILRA PIP5K1A PITPNA PKM PKN1 PLAA PLAUR PLBD2 PLCB3 PLEC PLEK PLEKHO2 PLIN3 PLOD1 PLP2 PLXNA1 PNP POLR1C POLR2B PPIA PPIAL4A PPIB PPM1B PPP1CA PPP1R18 PPP1R2B PPP2R1A PPP2R2A PPP6R1 PRAM1 PRDX1 PRDX2 PRDX3 PRDX5 PRDX6 PREP PREX1 PRKACG PRKAR2A PRKCSH PRKDC PRP4K PRR14L PRRC1 PRRC2C PSAT1 PSMA3 PSMA5 PSMA6 PSMA7 PSMA8 PSMB1 PSMB10 PSMB2 PSMB3 PSMB4 PSMB5 PSMB7 PSMB8 PSMC1 PSMC2 PSMC3 PSMC4 PSMC5 PSMC6 PSMD1 PSMD11 PSMD12 PSMD13 PSMD14 PSMD2 PSMD3 PSMD4 PSMD5 PSMD7 PSME1 PTBP1 PTGES3 PTK2B PTMA PTPN12 PTPN23 PTPN6 PTPRC PTPRJ PURB PXDN PYCARD PYGB PYGL RAB10 RAB11A RAB14 RAB1A RAB2A RAB5B RAB5C RAB7A RABEP1 RABGEF1 RABL6 RAC1 RAC2 RACK1 RAD23A RAD23B RALA RALB RAN RANBP1 RAP1A RAP1B RAP1GDS1 RAP2A RARS1 RASAL3 RASSF2 RBBP4 RBM47 RCN2 RDX RENBP REPS1 RFTN1 RGCC RHOA RHOG RICTOR RIOK2 RNF31 RNH1 RNPEP ROCK1 ROCK2 RP2 RPL10 RPL10A RPL11 RPL12 RPL13 RPL14 RPL15 RPL17 RPL18 RPL19 RPL21 RPL22 RPL23 RPL23A RPL24 RPL27A RPL28 RPL29 RPL3 RPL31 RPL35 RPL35A RPL36 RPL38 RPL4 RPL5 RPL6 RPL7 RPL7A RPL8 RPL9 RPLP0 RPLP1 RPLP2 RPN1 RPN2 RPS13 RPS14 RPS15 RPS17 RPS18 RPS19 RPS2 RPS20 RPS21 RPS23 RPS24 RPS25 RPS26 RPS27 RPS27A RPS27L RPS28 RPS3 RPS3A RPS4X RPS5 RPS6 RPS6KA1 RPS7 RPS8 RPS9 RPSA RRBP1 RSU1 RTN3 RTN4 RTRAF RUFY1 RUVBL2 S100A10 S100A11 S100A4 S100A6 S100P SASH3 SCAMP2 SCP2 SCPEP1 SDF4 SEC22B SEC63 SERBP1 SERPINB1 SERPINB2 SERPINB6 SERPINB8 SETD3 SFPQ SFXN3 SGTA SH2D4B SH3BGRL SH3BGRL3 SH3BP1 SH3GL1 SH3GLB1 SH3KBP1 SH3TC1 SHANK1 SHC1 SIGLEC7 SIRPA SKIC8 SKP1 SLC12A6 SLC16A1 SLC16A3 SLC1A4 SLC1A5 SLC20A1 SLC25A13 SLC25A3 SLC25A4 SLC25A5 SLC2A1 SLC2A14 SLC2A3 SLC30A1 SLC38A2 SLC3A2 SLC4A10 SLC4A2 SLC4A7 SLC7A5 SLK SMC1A SMC2 SMS SNAP23 SND1 SNTB1 SNX1 SNX2 SNX5 SNX9 SOD1 SORD SPAG9 SPATA24 SPCS2 SPCS3 SPN SPP1 SPTAN1 SPTBN1 SQOR SQSTM1 SRM SRP68 SRPK1 SRPK2 SRSF2 SRSF3 SSR1 SSR3 SSR4 ST13 STAT1 STIP1 STK10 STK26 STK4 STMN2 STRAP STT3A STX10 STX4 SUB1 SUGT1 SVIL SWAP70 SYNCRIP SYPL1 TAGLN2 TALDO1 TAOK1 TAOK3 TARS1 TBC1D10B TBC1D10C TBC1D15 TBC1D5 TBCA TCIRG1 TCP1 TFCP2 TFG TFRC TGFB1 THBD THEMIS2 TKT TLN1 TMCO1 TMED2 TMED9 TMEM109 TMEM263 TMEM43 TMEM59 TMOD3 TMPO TMSB4X TNPO1 TNPO3 TNS2 TNS3 TOLLIP TOM1 TOMM34 TOMM40 TPD52L2 TPI1 TPM1 TPM3 TPM4 TPP2 TPSAB1 TPT1 TRAP1 TRIM21 TRPV2 TRPV5 TSC22D4 TSHZ1 TSLIG3A TTC1 TUBA1A TUBA1B TUBA1C TUBA4A TUBA4B TUBB TUBB1 TUBB2A TUBB3 TUBB4A TUBB4B TUBB6 TUFM TWF2 TXLNA TXN TXNL1 TXNRD1 TYROBP UBA1 UBA52 UBA6 UBAP2L UBC UBE2K UBE2L3 UBE2N UBE2V1 UBFD1 UBQLN1 UBR4 UBXN1 UCHL3 UGGT1 UGP2 UNC45A UQCRC2 UQCRFS1 USO1 USP10 USP14 USP15 USP47 USP5 USP8 USP9X UTRN VAMP2 VAPA VARS1 VASP VAT1 VBP1 VCL VCP VCPIP1 VDAC3 VIM VMP1 VPS35 VPS4B VTA1 VTN VWA5A WARS1 WAS WASF2 WDFY4 WDR1 WDR81 WDR90 WIPF1 WNK1 XPNPEP1 XRCC5 XYLT1 YARS1 YBX1 YBX3 YTHDF1 YTHDF3 YWHAB YWHAE YWHAG YWHAH YWHAQ YWHAZ ZC3H15 ZC3HAV1 ZCCHC3 ZDHHC20 ZFAND6 ZYX

Column: pr500765x.nxml--WT_strain_LCV
Caption: LCV in our analyses comes from many published studies that showed that at least **1**  Ubiquitin Conjugation and Degradation EnzymesE3 Ubiquitin LigaseARIH1BIRC6HERC1HUWE1NEDD4RNF31TRIM21UBR4E2 Ubiqutin-Conjugating EnzymesUBE2KUBE2L3UBE2NUBE2V1Ubiquitin Specific PeptidaseUSP10USP14USP15USP47USP5USP8USP9XVCPankB LCVARIH2HECTD3MYCBP2RNF130TRIP12UBR5UBE2HUBE2J1UBE2MUBE2OUSP19USP24USP34
Genes (33): ARIH1 ARIH2 BIRC6 HECTD3 HERC1 HUWE1 MYCBP2 NEDD4 RNF130 RNF31 TRIM21 TRIP12 UBE2H UBE2J1 UBE2K UBE2L3 UBE2M UBE2N UBE2O UBE2V1 UBR4 UBR5 USP10 USP14 USP15 USP19 USP24 USP34 USP47 USP5 USP8 USP9X VCP

Column: pr500765x_si_002.xlsx-Sheet1-Supp_Table_2_Complete_proteome_of_the_ankB_mutant_LCV
Caption: pr500765x_si_002.xlsx
Genes (1523): AAK1 AARS1 AASDHPPT ABCC1 ABCD1 ABCE1 ABCF1 ABHD14B ABI1 ABR ABRAXAS2 ACAA2 ACAP2 ACAT1 ACAT2 ACLY ACO1 ACO2 ACOT7 ACP1 ACSL1 ACSL3 ACSL4 ACTA2 ACTB ACTBL2 ACTN1 ACTN4 ACTR10 ACTR1A ACTR2 ACTR3 ACTR3B ADAM10 ADAM17 ADAM9 ADCY3 ADGRE2 ADH5 ADPRS ADSL ADSS2 AGAP3 AGFG1 AGPS AHCY AHCYL1 AHNAK AHNAK2 AHSA1 AIFM1 AIMP1 AK2 AKAP13 AKR1A1 AKR1B1 AKR1E2 AKR7A2 ALDH16A1 ALDH1L2 ALDH9A1 ALDOA ALDOC AMPD2 ANKHD1 ANKRD20A1 ANKRD44 ANO6 ANP32A ANP32E ANPEP ANXA1 ANXA11 ANXA2 ANXA4 ANXA5 ANXA6 ANXA7 AP1B1 AP1G2 AP1M1 AP2A1 AP2A2 AP2M1 AP3B1 AP3D1 AP3M1 AP4B1 APBB1IP APEH APMAP APOA1 APOBR APRT ARAP1 ARAP3 ARCN1 ARF1 ARF6 ARFGAP2 ARFGEF1 ARHGAP1 ARHGAP15 ARHGAP17 ARHGAP18 ARHGAP25 ARHGAP30 ARHGAP35 ARHGAP4 ARHGAP45 ARHGDIA ARHGDIB ARHGEF1 ARHGEF2 ARHGEF6 ARIH2 ARL3 ARL8A ARL8B ARPC1B ARPC2 ARPC3 ARPC4 ARPC5 ARPC5L ARPP19 ARRB2 ASAH1 ASAP1 ASCC3 ASS1 ATG3 ATG7 ATIC ATP11A ATP13A3 ATP1A1 ATP1B3 ATP2A1 ATP2A2 ATP2B1 ATP2B4 ATP5F1A ATP5F1B ATP5F1C ATP5PB ATP5PF ATP5PO ATP6AP1 ATP6V1A ATP6V1B1 ATP6V1B2 ATP6V1C1 ATP6V1E1 ATP6V1G1 ATP6V1H ATXN2L AVEN B2M B4GALT2 BABAM2 BAG3 BAG6 BASP1 BAX BCAT1 BCKDHB BHLHE41 BID BIN2 BIRC6 BLOC1S4 BLVRA BLVRB BPNT1 BRF1 BSG BST1 BTF3 BTF3L4 BTK BTN2A1 BZW1 BZW2 C12orf42 C1QBP C2CD5 C5AR1 CAB39 CACYBP CAD CALM1 CALML3 CALR CALU CAMK2G CAMSAP1 CAND1 CANX CAP1 CAPG CAPN1 CAPN2 CAPNS1 CAPRIN1 CAPZA1 CAPZA2 CAPZB CARS1 CASP8AP2 CAST CAT CBFB CBL CBR1 CCDC47 CCDC6 CCDC85C CCDC88A CCNB1 CCND1 CCT2 CCT3 CCT4 CCT5 CCT6A CCT7 CCT8 CD109 CD163 CD276 CD2AP CD300A CD36 CD44 CD47 CD48 CD58 CD63 CD82 CD83 CD84 CD99 CDC37 CDC42 CDK12 CDV3 CDYL CELF2 CEP170 CES1 CFL1 CHMP4B CHMP6 CIART CKAP4 CLASP2 CLDND1 CLEC5A CLIC1 CLIC4 CLINT1 CLIP1 CLTA CLTC CNDP2 CNN2 CNNM4 CNOT1 CNOT12 CNOT3 CNOT7 CNP CNPY2 COLGALT1 COPA COPB1 COPB2 COPE COPG1 COPS2 CORO1A CORO1B CORO1C CORO7 COX5A CPNE1 CPNE3 CPT1A CPT2 CRKL CRMP1 CRY1 CSDE1 CSK CSNK2A1 CSRP1 CSTB CTDSP2 CTH CTPS1 CTSB CTSG CTSZ CUL2 CUL5 CUTA CYBA CYBB CYFIP1 CYRIB CYSTM1 DARS1 DBI DBNL DCPH1 DCTN1 DCTN2 DCTN4 DCTPP1 DCUN1D1 DDOST DDT DDX1 DDX17 DDX19A DDX3X DDX5 DDX6 DEF6 DENND4A DES DHX15 DIAPH1 DLAT DLD DLGAP4 DMXL2 DNAJA2 DNAJB1 DNAJB11 DNAJC7 DNASE2 DNM1 DNM1L DNM2 DNM3 DNPH1 DNTT DOCK10 DOCK11 DOCK2 DOCK8 DOK2 DOK3 DOP1B DPP9 DPYD DPYSL2 DPYSL4 DRG1 DST DSTN DTD1 DUSP3 DUT DYNC1H1 DYNC1I2 DYNC1LI1 DYNLL1 DYNLRB1 DYNLT1 DYSF ECH1 ECHDC1 ECI1 EDF1 EEF1A1 EEF1B2 EEF1D EEF1G EEF2 EEPD1 EFHD1 EFHD2 EHD1 EHD4 EIF1AX EIF1B EIF2A EIF2AK2 EIF2B4 EIF2B5 EIF2S1 EIF2S2 EIF2S3B EIF3A EIF3B EIF3C EIF3D EIF3E EIF3F EIF3G EIF3H EIF3I EIF3J EIF3L EIF4A1 EIF4A3 EIF4B EIF4G1 EIF4G2 EIF4G3 EIF4H EIF5 EIF5A EIF5B EIF6 ELAVL1 ELMO1 ELMO2 ELOC ELP1 EML4 ENG ENO1 ENO3 EPB41 EPB41L3 EPPK1 EPRS1 EPS15 EPS15L1 ERAP1 ERGIC2 ERLIN1 ERLIN2 ERO1A ESD ESYT1 ETF1 ETHE1 EVI2B EVL EXOC2 EXOC4 EXOC7 EXOC8 EZR F11 F11R F5 FABP4 FABP5 FAF1 FAH FAM120A FAM234A FAP FARSA FASN FBXO7 FBXW10 FCAR FCER1G FCER2 FCGR2A FERMT3 FGR FH FHOD1 FKBP1A FKBP2 FKBP3 FKBP4 FKBP5 FLII FLNA FLNB FLVCR1 FMNL1 FNBP1 FNDC3A FTH1 FUBP3 FUCA1 FUS FXR1 G3BP1 G3BP2 G6PD GAK GALE GALK1 GANAB GAPDH GAPDHS GAPVD1 GART GBF1 GCC1 GCN1 GDI1 GDI2 GET3 GFAP GFM2 GFPT1 GFUS GGCT GGT1 GIGYF2 GLIPR2 GLO1 GLRX GLRX3 GLUD1 GMFB GMFG GMIP GNA13 GNAI1 GNAI2 GNAI3 GNAQ GNAS GNB1 GNG12 GNL1 GNPDA1 GNS GOLGA3 GORASP2 GOT1 GPCPD1 GPD2 GPI GPNMB GPR84 GPX1 GRB2 GRHPR GRIN1 GRIPAP1 GRK2 GRWD1 GSK3B GSN GSPT1 GSR GSS GSTO1 GSTP1 GYG1 GYS1 H1-2 H2BC1 H2BC3 H4C1 H6PD HADHA HADHB HARS1 HAT1 HBA1 HBB HBS1L HCK HCLS1 HEBP2 HECTD3 HEXA HEXB HGH1 HIF1AN HK2 HK3 HLA-A HLA-B HLA-C HLA-G HM13 HMGB1 HMGB2 HMGCS1 HNRNPA1 HNRNPA1L2 HNRNPA2B1 HNRNPA3 HNRNPAB HNRNPD HNRNPH1 HNRNPH2 HNRNPH3 HNRNPK HNRNPM HNRNPR HNRNPU HOMER3 HOOK3 HPCA HPCAL1 HPRT1 HRAS HS1BP3 HSD17B10 HSD17B4 HSP90AA1 HSP90AB1 HSP90B1 HSPA14 HSPA1A HSPA1L HSPA2 HSPA4 HSPA4L HSPA5 HSPA6 HSPA8 HSPA9 HSPB1 HSPD1 HSPE1 HSPH1 HTT HUWE1 HYOU1 IARS1 ICAM1 ICAM3 IDE IDH1 IDH2 IDH3A IDI1 IFT25 IGBP1 IGF2BP3 IGF2R IGSF22 IKBKB IL10RB IL16 IL17RA IL1B IL1RAP IL2RG ILK IMMT IMPA1 IMPDH1 IMPDH2 INF2 INPP5B INPP5D IPO4 IPO5 IPO7 IPO9 IQGAP1 IQGAP2 IRF5 IRGQ ISG15 IST1 ITGA3 ITGA5 ITGA6 ITGAD ITGAL ITGAM ITGAV ITGAX ITGB1 ITGB2 ITGB5 JAK1 KANK2 KARS1 KBTBD11 KCNAB1 KCNAB2 KDM4C KEAP1 KIF1A KIF5A KIF5B KLC1 KPNB1 LACTB LAIR1 LAMP1 LAMP2 LAP3 LAPTM5 LARS1 LASP1 LAT LAT2 LBR LCMT1 LCP1 LCP2 LDHA LDHB LETM1 LGALS1 LGALS3 LGALS9 LGALS9B LILRB3 LIMS1 LMAN1 LMAN2 LMNA LNPEP LONP1 LPXN LRCH4 LRPPRC LRRC25 LRRC47 LRRC59 LRRC8A LRRFIP1 LSP1 LTA4H LTB4R LTV1 LYN M6PR MACF1 MAGED2 MAN2B1 MAP1S MAP2K1 MAP2K2 MAP2K4 MAP4 MAP4K4 MAP7 MAP7D1 MAPK14 MAPKAPK2 MAPRE1 MARCKS MARCKSL1 MAT2A MATCAP1 MBP MCEMP1 MDH1 MDH2 ME2 MEA1 MECP2 MERTK METAP2 METTL15 MGLL MGST3 MMP14 MMP9 MOB1A MOGS MOV10 MPP1 MPST MRC2 MRPL36 MSN MT-CO2 MT3 MTAP MTHFD1 MTOR MTPN MVP MYADM MYCBP2 MYG1 MYH10 MYH11 MYH14 MYH9 MYL12A MYL6 MYL6B MYO18A MYO1D MYO1E MYO1F MYO1G MYO5A MYO9B MYOF NAA10 NAA15 NAA50 NACA NADK NAGK NAMPT NAP1L1 NAP1L4 NAPA NAPRT NARF NARS1 NAXE NCEH1 NCF2 NCF4 NCKIPSD NCSTN NDRG1 NEB NECTIN2 NEDD8 NEGR1 NEMF NF1 NHERF1 NIBAN1 NIBAN2 NIT2 NLN NLRP13 NME1 NMT1 NNT NOMO1 NOTCH2 NPC1 NPEPPS NPM1 NQO1 NR3C1 NRBP1 NRDC NRP1 NRP2 NSDHL NSF NSFL1C NT5C2 NTPCR NUBP2 NUCLEOLIN NUDC NUDT5 NUMB OAS3 OCIAD1 OGA OLA1 OPLAH OSBPL8 OSTF1 OTOA OXSR1 P3H1 P4HB PA2G4 PABPC1 PABPC4 PACSIN2 PAFAH1B1 PAFAH1B2 PAFAH1B3 PAICS PAK1 PALM2AKAP2 PARK7 PARVB PARVG PATL1 PBDC1 PCBP1 PCBP2 PCBP3 PCK2 PCLO PCM1 PCMT1 PCNA PCYOX1L PCYT2 PDAP1 PDCD10 PDCD5 PDCD6IP PDHB PDIA3 PDIA4 PDIA6 PDK1 PDLIM2 PDLIM5 PDLIM7 PEBP1 PECAM1 PELO PEPD PFAS PFDN2 PFDN6 PFKL PFKM PFKP PFN1 PGAM1 PGD PGK1 PGLS PGM1 PGP PGRMC1 PHB1 PHB2 PHGDH PHKA2 PI4KA PICALM PIK3AP1 PILRA PIP4K2A PIP4K2B PKM PKN1 PLAA PLAUR PLCB2 PLCB3 PLCG2 PLEC PLEK PLEKHF1 PLEKHO2 PLIN3 PLOD3 PLP2 PLPBP PLS1 PLSCR1 PLXNC1 PNP PNPT1 PPA1 PPFIBP1 PPIA PPIAL4A PPIB PPID PPIF PPIH PPIL1 PPM1B PPM1F PPP1CA PPP1CB PPP1R12A PPP1R18 PPP2CA PPP2R1A PPP2R2A PPP3CA PPP3R1 PPP4C PPP5C PPP6C PPP6R1 PPP6R2 PPP6R3 PRAM1 PRCP PRDX1 PRDX2 PRDX3 PRDX4 PRDX5 PRDX6 PRELID2 PREP PRKACA PRKAR1A PRKAR2A PRKCD PRKCSH PRKDC PRMT1 PRMT5 PROCR PRPH PRPSAP2 PRRC2C PSAT1 PSMA1 PSMA2 PSMA3 PSMA4 PSMA5 PSMA6 PSMA7 PSMA8 PSMB1 PSMB2 PSMB3 PSMB4 PSMB6 PSMB7 PSMB8 PSMC1 PSMC2 PSMC3 PSMC4 PSMC5 PSMC6 PSMD1 PSMD11 PSMD12 PSMD13 PSMD14 PSMD2 PSMD3 PSMD4 PSMD5 PSMD6 PSME1 PSME2 PSME3IP1 PSTPIP1 PTBP1 PTDSS1 PTGES3 PTK2B PTMA PTMS PTPN1 PTPN11 PTPN12 PTPN22 PTPN6 PTPN7 PTPRA PTPRC PTPRE PTPRJ PUM1 PURB PVR PXN PYCARD PYGB PYGL RAB10 RAB11A RAB13 RAB14 RAB1A RAB27A RAB2A RAB35 RAB3GAP2 RAB5A RAB5B RAB5C RAB7A RAB8A RAB8B RABEP1 RABGAP1L RABL6 RAC1 RAC2 RACK1 RAD23A RAD23B RALA RALB RALGAPA1 RAN RANBP1 RANBP6 RANGAP1 RAP1A RAP1B RAP2A RAP2B RARS1 RASA3 RASAL3 RBBP4 RCN1 RCN2 RDX RENBP REPS1 RFLNB RFTN1 RGS14 RHOA RHOG RIMOC1 RIOK2 RIPOR1 RNF130 RNF213 RNH1 RNPEP RO60 ROCK1 ROCK2 RP2 RPIA RPL10 RPL10A RPL10L RPL11 RPL12 RPL13 RPL14 RPL15 RPL17 RPL18 RPL18A RPL19 RPL21 RPL22 RPL23 RPL23A RPL24 RPL26 RPL26L1 RPL27 RPL27A RPL28 RPL29 RPL3 RPL30 RPL31 RPL32 RPL35 RPL35A RPL36 RPL36A RPL38 RPL3L RPL4 RPL5 RPL6 RPL7 RPL7A RPL8 RPL9 RPLP0 RPLP1 RPLP2 RPN1 RPN2 RPS10 RPS13 RPS14 RPS15A RPS16 RPS17 RPS18 RPS19 RPS2 RPS20 RPS21 RPS23 RPS24 RPS25 RPS26 RPS27 RPS27A RPS28 RPS3 RPS3A RPS4X RPS5 RPS6 RPS6KA1 RPS6KA3 RPS7 RPS8 RPS9 RPSA RRAS RRBP1 RSU1 RTCB RTN4 RUFY1 RUVBL1 RUVBL2 S100A10 S100A11 S100A4 S100A6 S100P SASH3 SCAMP1 SCAMP2 SCARB2 SCP2 SEC16A SEC22B SEC23B SEC24C SEC31A SEC63 SEL1L SERBP1 SERPINB1 SERPINB2 SET SFXN3 SGTA SH3BGRL SH3BGRL3 SH3BP1 SH3GL1 SH3GLB1 SH3KBP1 SHKBP1 SHMT1 SHMT2 SIGLEC5 SIGLEC7 SIRAL1 SIRPA SKAP2 SKIC8 SKP1 SLC12A4 SLC12A6 SLC16A1 SLC16A3 SLC1A4 SLC1A5 SLC25A12 SLC25A13 SLC25A3 SLC25A4 SLC25A5 SLC25A6 SLC2A1 SLC2A14 SLC2A3 SLC30A1 SLC38A2 SLC3A2 SLC4A10 SLC4A2 SLC4A7 SLC7A1 SLC7A5 SLIRP SLK SMC2 SMS SNAP23 SNAP29 SNAP91 SND1 SNTB1 SNX1 SNX12 SNX2 SNX30 SNX5 SNX9 SOD1 SOD2 SORD SPAG9 SPART SPCS2 SPCS3 SPEG SPG11 SPN SPP1 SPTAN1 SPTBN1 SQLE SQOR SQSTM1 SRC SRGAP2C SRI SRM SRP72 SRPK1 SRRM5 SRRT SSB SSBP1 SSR1 SSR4 ST13 STAM2 STAT1 STAT3 STAT6 STAU1 STIP1 STK10 STK24 STK26 STK3 STK4 STMN1 STMN2 STOML2 STRAP STT3A STT3B STX4 STX7 STXBP2 STXBP3 SUB1 SUGT1 SULT1A1 SUPT6H SYAP1 SYK SYNCRIP SYPL1 TAB1 TAGLN2 TALDO1 TAOK1 TAOK3 TARDBP TARS1 TBC1D10B TBC1D15 TBC1D2 TBC1D2B TBC1D4 TBC1D5 TBC1D9B TBCA TBCB TCIRG1 TCP1 TDO2 TDRD9 TEX11 TFCP2 TFG TFRC TGFB1 THEMIS2 TIAL1 TKT TLCD3A TLN1 TLR2 TMED10 TMED4 TMEM109 TMEM205 TMEM214 TMEM33 TMEM9B TMOD3 TMSB4X TNFAIP8 TNPO1 TNPO3 TNS3 TOM1 TOMM34 TOMM6 TP63 TPD52L2 TPI1 TPM1 TPM2 TPM3 TPM4 TPP1 TPP2 TPR TPSAB1 TPT1 TRA2B TRAM1 TRAP1 TRIP12 TRPA1 TRPV2 TSC22D4 TSLIG3A TSN TSNAX TSR1 TTC1 TUBA1A TUBA1B TUBA1C TUBA4A TUBA4B TUBB TUBB1 TUBB2A TUBB3 TUBB4A TUBB4B TUBB6 TUFM TWF2 TXLNA TXN TXNDC2 TXNL1 TXNRD1 TYROBP UAP1 UBA1 UBA5 UBA52 UBA6 UBAP2 UBAP2L UBC UBE2H UBE2J1 UBE2K UBE2L3 UBE2M UBE2N UBE2O UBE2V1 UBE4B UBFD1 UBQLN1 UBQLN2 UBR4 UBR5 UBXN1 UBXN4 UCHL3 UGDH UGGT1 UGP2 UNC45A UPF1 UQCRB URI1 USO1 USP10 USP14 USP15 USP19 USP24 USP34 USP47 USP5 USP8 USP9X UTRN VAC14 VAMP2 VAPA VARS1 VASP VAT1 VAV1 VBP1 VCL VCP VCPIP1 VDAC1 VDAC2 VDAC3 VIM VPS13C VPS28 VPS35 VPS4B VTA1 VTN VWA5A WARS1 WAS WASF2 WDFY4 WDR1 WDR82 WIPF1 WNK1 XIRP1 XPNPEP1 XPO1 XPO7 XPOT XRCC6 YARS1 YBX1 YBX3 YTHDF1 YTHDF2 YTHDF3 YWHAB YWHAE YWHAG YWHAH YWHAQ YWHAZ ZBTB22 ZC3H15 ZC3HAV1 ZFYVE16 ZNF106 ZPR1 ZW10 ZYX
